Gene lists read by software from the paper's tables and supplementary files (Rummagene). Names were converted to human gene symbols, whatever the organism studied; row order is not kept.

Genes (1864): SFN, GRN, SLTM, PSMA1, LIMA1, CEP63, NRDC, PIM1, SUMO1, EMC3, TMX1, CCAR1, ECT2, UQCRC1, C12orf75, PIK3R1, ENY2, PPP1R10, ECI2, RASAL2, CPT1A, FUT3, TMEM154, EIF4EBP2, SRP72, ANXA1, BASP1, UBE2D3, PHB2, RBM17, SCN9A, SDCCAG8, TPX2, XRCC5, USP53, MYH10, S100A8, VDAC2, NOP56, TENT5B, NDUFS5, VSIR, NTRK2, DSC2, SMARCA5, RPN1, HIGD1A, NAXE, MRPL47, TRMT6, UQCRB, UBXN7, RPL27, ATR, MGLL, TNFSF10, TPGS2, MAGOH, HSPA8, VSIG10L, NASP, LRRC58, ABCC5, XPA, MRPL1, BEST1, RAP1A, TCERG1, HLA-A, NSA2, H2AJ, SH3BGRL3, ADI1, NOL8, TP53INP2, NUB1, MGST1, CCDC34, RPS3, PSENEN, RBPMS, WBP11, POLE3, HDGFL3, CIP2A, AURKA, ATP5MC1, DDX46, RPL4, FMC1, HMGN3, DDX18, DDX1, XPO1, ABLIM1, CD55, COXFA4L2, F3, EXOSC8, CAPN2, GALNT1, THRAP3, COX7C, HLA-B, FUT6, SERPINB5, RSF1, SPTLC1, NIPSNAP1, EXOSC2, MSH2, CLTB, CCT3, IFIH1, DUSP1, BANF1, ERLIN2, KIF18A, NAPRT, EEF1B2, MDK, ABHD2, EHMT1, ZFP36L1, CDCA3, ITGA6, TTC3, RPL37A, CCDC59, XRCC6, BLVRB, TATDN1, SKA3, TRIP10, DYNLRB1, FBXO9, PADI1, PLBD1, MAD2L1, UBE2T, GTPBP4, NCAPG, NAA35, EIF2S2, RANBP1, RPL6, FAM3D, TOR1AIP2, HJURP, NABP1, SYNCRIP, NDUFB6, JUND, HPF1, CCT6A, RPL35A, CDK1, POLR2B, COPS3, NUDC, SERPINB6, HLA-DRB1, RPL35, C15orf40, PTMA, GALE, KRTCAP3, CEP20, DCN, CLNS1A, STK24, ILF3, NDUFV3, SUPT16H, KATNBL1, RFC3, ASPH, PSMB3, PLAU, TKT, TXN2, ETS2, CUL5, CPAP, LDHB, FXYD5, NFKBIZ, SLC25A36, LGALS3, TRMT10C, OXA1L, MRPS15, CFAP97, TMEM160, GTSE1, PTRHD1, HNRNPH3, RIDA, LSM7, PSMA3, LMO7, H1-0, TMEM14B, ERICH1, TTF1, RBMX, PFDN4, CDCA8, DHRS9, H1-3, MDH1, MRPL11, UBE2V2, PCNA, POLE4, CEBPZ, H1-5, PMM1, GMNN, CREG1, LUM, UQCR10, NARS1, PPDPF, AGPAT5, SGO2, CRCT1, GLRX5, GALNT11, VRK1, CARHSP1, MAP2K1, MIA2, TMSB4X, PSMC1, CTDSPL2, SF1, SAR1A, MTDH, MYZAP, MACO1, DNAJC8, RAB9A, KLK13, ELK3, ATP5PD, MAGOHB, GSTM3, MRPS33, MCM8, ITCH, COX20, GINS2, COL17A1, ADRM1, KMT2A, RPA3, TRIM29, TMF1, CNTRL, SACK1A, PDZK1IP1, LYPD3, SMC6, BEX3, NDUFB3, SRSF7, TIMM44, MRPL3, ACP1, HPRT1, SPNS2, SOCS4, RUVBL1, LCN2, COX6C, FEN1, RPL8, AKR1C1, C1orf116, TGM3, ME1, SF3B6, NDUFS7, CD74, RBBP4, H2AZ2, PDCD6, TMEM123, MT-CO1, NDUFAF8, ATP5MJ, CST3, WASL, EML4, SDHD, CKAP2, RPLP1, RPL39, GOLGB1, TRIP11, SCAF11, SRPK1, SCCPDH, NOP10, SSRP1, LAMB3, SASH1, DTX2, PAX9, MT1E, ZC3H8, RBM28, RPL24, CEP295, SNRPD1, FARSB, MRPL55, PLAT, CALM2, LYZ, PRDX4, UBE2G1, SAMD9, TPR, RPLP2, UBE2L3, DENND10, GABARAPL2, RPL3, GIPC1, LRP10, MRPL42, RAB5A, PABPC1, HDGF, NDUFA8, PDPN, ANKRD49, ALDH3A1, MRPS7, ANKRD37, ASPM, GPX4, RND3, ATAD5, FADS2, MAFF, PRMT1, MAP1LC3B, SLC16A1, GOLGA2, RBM8A, MOSPD1, IL1B, CD2AP, CTSC, MYADM, FKBP2, S100A16, FAIM, NT5C2, RALA, GSTA4, TNFAIP3, MT2A, FLG, ADISSP, TUBB4B, ACOT13, HNRNPD, DDX27, PRSS23, TNPO1, AIMP1, AKAP9, SLC7A8, TICAM1, RPL39L, RPS4X, ABCE1, PRPF8, ERBB3, GBP1, UBAC1, PSMB7, SH3BGRL2, IL36A, ENO1, TOPBP1, RPS16, FIBP, FCHO2, HLTF, RPLP0, CD24, VAMP8, SPSB3, CAP1, CYC1, OLA1, HP1BP3, PNISR, TP63, MRPL21, MORF4L1, SNRPE, KIF20B, NUF2, PTPN11, DNAJC19, METTL5, VCL, OPTN, LSM6, FAM76B, TAX1BP1, CBR1, NTS, ACOX1, ORC3, SDCBP2, GLMP, SPRR3, ZDHHC20, ALDH1A3, COX8A, RPL23A, IFI44L, ERGIC3, MDH2, ASS1, ICE2, PTGES2, HSPB8, ORC2, WNT5A, ARRDC3, MT-ND4L, CTTN, BIRC5, LY6K, KLK5, IDI1, BCAP29, RABGAP1, ZC3H15, CENPE, NDUFS8, MSH6, DNAJA1, GNL3, PIR, ANKRD26, PA2G4, NTMT1, MIX23, MAL2, SSNA1, CDC6, FBXO32, ACAT1, ZNF185, ZC3H13, GJB6, DNAJB4, CRB3, RPL27A, MUC4, SLPI, DAP3, KRT15, FLII, PLS1, DEPDC1, RAB11A, ANXA9, RAD23B, FOSL2, OXSR1, WDR43, PSMB6, CXCL14, PLK3, HBP1, GSTP1, PRSS27, MRPS2, OPA1, HSBP1L1, BPTF, RNF141, WDR26, MRPL15, FAM111B, SPP1, CCNI, KIF11, NQO1, SPRR2E, CAMK2N1, TIMP2, KRT17, CDKN3, CPPED1, DDIT4, PSMB1, PFN2, CHCHD3, POLR2H, RPL34, CNN3, ISG15, ATP6V1E1, VBP1, TMEM237, EIF5A, CEP152, LUC7L3, MMAB, HOPX, CENPU, CENPF, NDUFS6, RPS15, MYL12A, FBL, NUCLEOLIN, RMND5A, SYNE2, TBCA, TTF2, CCNG2, FTL, CSTB, PITX1, RFC1, SOX2, ACADM, SUCLG1, TJP1, NDUFS3, LRPAP1, BMAL2, SDAD1, CAB39, PPT1, EXOC4, SETX, PNKD, MRPL51, NUDT5, HLA-C, AKR1B10, SSR2, UPP1, CHD6, NDUFB7, COX6A1, MUC21, REXO4, SDC1, SULT2B1, PSMB2, CHP1, MRPL12, KIF23, B4GALT1, CCT7, AKR1C3, ZFP36, CEP70, SRSF3, HNRNPA3, TRAP1, UBAP1, PFDN1, CLDN1, DBF4, S100A4, ANXA2, SCNN1A, CNOT7, AKR1C2, ALCAM, DNTTIP2, RIOK3, H1-4, IER3, TUBA1B, TACSTD2, BNIPL, TK1, P4HB, RAB10, ITPKC, HMGA1, MICOS13, CTSL, DOCK9, MCM7, SH3GLB1, LY6D, LSG1, PSAT1, DDX24, TUBB6, DNAJB1, ZNF365, CINP, RPS14, SKA2, RPS11, CENPX, CCDC25, MMP10, HSPA9, PHPT1, CHCHD2, RAB31, MYEOV, PRSS22, TMEM116, TRIM24, S100A6, MRPL41, IMMT, PELI1, SNRPC, KIF2C, CAPZA1, PSMD4, MAF, ACTB, SPTSSA, DEGS1, PKP3, CLCA2, KRT6C, RPL36, NDUFB1, GADD45B, TCF4, FAM111A, S100A9, CXCL17, EEF1D, OAS1, ITM2C, NDUFB10, TMPRSS11D, PINK1, SERPINE1, ACAT2, HLA-E, IL1RN, CES2, TAF1D, CBX3, MRTO4, KCNK1, SEPTIN10, SLURP1, CRABP2, EZH2, IFIT3, S100A2, UBB, ATP5MG, RPL7, CCNB1, NDUFC1, IVL, IGFBP3, GTF3C6, YME1L1, TIMP3, RPS25, ITGB3BP, H2AZ1, TNC, EIF4EBP1, PRRC2B, ARHGAP10, TMBIM6, ATP5ME, MAP7D1, EID1, LMNB1, RPS19, ADM, SPC25, PSCA, SRGN, STARD7, NFKBIA, MGME1, ZBTB1, SHROOM3, BLZF1, ACTG1, RAC1, ODC1, DAAM1, MYL6, TXN, PARP2, CCL4L2, SRSF11, MRE11, SORT1, HNRNPK, MRPL24, H4C3, UPF3B, ESD, SPDL1, RBP7, YPEL5, IFI27L2, RPL22, LAMC2, ATP5F1A, CENPC, EVPL, RPL11, PHACTR2, PRDM1, PARK7, IFIT1, GDPD3, CDCA7L, NSRP1, ARPC2, GCHFR, NDRG1, N4BP1, MRPS5, TIMM21, PAK1IP1, LTO1, B3GNT5, ARF4, ABHD5, HNRNPM, RSBN1L, SACK1D, CDC20, EPRS1, IARS1, TPT1, KLK12, RPS20, ETHE1, PPP4R1, ARPC3, CWC15, CPNE1, DNAJC9, MRPL13, PTGR1, DENND2C, ABI1, CCNL1, TMEM14A, KIF14, NAP1L1, TIMCC, ASAH1, ERH, MRPL32, EIF5, ITSN2, PPP1CB, NAA38, CBX1, MBOAT2, CTNND1, MIS18BP1, NRBF2, LTBP1, MMP1, ANLN, PDIA3, ST3GAL4, PRNP, VDAC3, C11orf58, RPS24, NCAPD2, CNFN, CTNNBIP1, CYCS, RGS1, HAT1, NBN, IFI27, SERINC1, METAP2, WDR12, RPS13, SUN1, MTRFR, HINT1, RPL23, MAP1B, SNX9, CDK12, GRPEL2, AHNAK, EBAG9, DMAC1, MCM3, TRMT112, RHCG, SLIRP, ARL8B, NPM3, B2M, C9orf78, CCDC91, ATP5F1C, UBXN4, BLNK, RPL7A, VPS37B, DARS1, SNRPG, RARG, LSM4, CES1, NDUFB9, ITM2B, RPL13A, ORMDL1, MRPL20, PSMB4, DYNC1H1, STN1, ARPC1A, CCND1, SPIDR, MBD4, AREG, ASF1A, DCAF13, SUMO3, TAF15, TLK1, ZFAND6, CKS1B, NUP205, IL7R, S100A11, ATRAID, CEP350, AMOTL2, RPL31, CTSD, BRD8, MX1, PRR13, GPX2, SERPINB4, EEF1E1, AFG3L2, SAT1, NSD1, MIEN1, UQCRQ, PRMT2, EZR, ITGAE, BUB3, NAP1L4, TMOD3, RNF168, CALM1, AIF1L, ARL6IP1, TXNDC17, USP1, DKC1, SSB, CEACAM7, ENSA, STRBP, SMAD5, PPIG, RPL5, SINHCAF, PIGX, TTC9, SERPINB3, USP8, CEACAM6, MARCHF7, PSMD12, EHD3, URM1, AHNAK2, DEK, GPRC5A, SAA1, PRSS3, ATRX, LARP7, CDH3, CCL4, TPRG1, PERP, C1R, POLR2G, PDIA6, PSMC3, RTF1, MSMO1, HMGB2, PIN4, RIGI, MPC2, DLGAP5, EIF5B, KRT7, LDAF1, RAD51AP1, TYMS, ATP2B1, TAOK3, GPC1, TFDP2, SLC3A2, MSI2, SGO1, RPS27A, CDC42, CLIP1, SLC25A6, TMEM230, DUT, SLC7A11, RFC5, NAT10, LAMA3, HMMR, GSTM4, CAPNS1, IFI6, APP, NUP37, NONO, COXFA4, ITGB1, ATP5IF1, SLCO3A1, HUWE1, CHMP2A, ARF6, PRP4K, SFTA2, SNRPD2, MARCHF5, ARLN, EPHX3, QSOX1, EIF3E, UBE2B, LGALS7, PRPF6, EHBP1, UBE2D1, SPINK5, GSS, SMC2, MPZL2, DHX9, UCHL1, KLK7, TNRC6B, RABL6, RSRC1, CCDC14, CRNN, CLSPN, ACAA1, POF1B, HSBP1, TPRKB, PTPN2, TTK, CIBAR1, CLDN4, HSPD1, TPI1, BRIX1, RPL9, RPL26L1, PRDX2, PHB1, DNAJC5, NDUFS1, ARK2N, NUDT14, MYL12B, KRT14, CDK4, MRPL57, RAB11FIP1, FBXO34, MIDN, PNN, PARPBP, COMT, MT-ND2, COX5B, DNAJC2, ATP6V1D, TOB1, PDIA4, TNIP1, RNF169, SCP2, MRPL50, RPS26, TGFBI, MKNK2, GLO1, MBNL1, PSAP, ACTN4, S100A14, RECQL, FANCI, CHCHD10, PSIP1, RPL10A, KRT5, BRCA1, MCCC1, KTN1, LBR, DIAPH3, MMP12, RTRAF, A2ML1, SPINT1, TMSB10, AGR2, PRRC2C, NIT2, TAF13, KLF5, PRKDC, DLD, RIF1, SQSTM1, CCNB2, NDC80, ANP32A, LSM5, LSM3, PDCD5, MT-ND3, RPS3A, EPHA2, NUP214, UPF2, ASPG, NUDCD2, HACD3, MRPS9, TSPO, PDAP1, RPL12, POLQ, PTCD3, COX17, IPO7, EIF3I, KNSTRN, SET, CKAP5, RPS8, RPN2, TSG101, FADS1, NPM1, PPL, C6orf132, CYP20A1, LPIN1, PLSCR1, CD63, SNAP29, RPF2, NSD2, MGAT1, CRISP3, SQOR, CDC123, MAL, NDUFB2, MRPS35, SRI, SNRPB2, GSN, PMPCA, KIF20A, SVIL, TUSC3, CEP57, APOO, KRT78, CHMP2B, TMEM45A, HSPE1, SOX4, ANXA11, COA1, KIF4A, GTF2I, KLK11, RACK1, COX4I1, GABRP, NCAPD3, GCLC, RANBP9, MYO1E, ABCC1, GADD45GIP1, CCT2, JUP, NCCRP1, RPS29, ITGB6, SLC25A5, PCLAF, NPEPPS, SERPINH1, KRT4, HAX1, RAD51C, RER1, SERINC2, MAK16, ATG3, CDCP1, COA6, PHIP, VAT1, DAPP1, CSE1L, ACTL6A, IVD, UTP23, DGUOK, LMBRD1, PICALM, TXNRD1, SEPTIN11, PTN, NSD3, CNOT4, ATAD2, SCEL, RHOD, SNW1, MYO6, SMAGP, UGDH, RSRC2, SEC61B, RNASEH2C, NIPSNAP2, PRR11, GNG5, PLAC8, NFYB, KLK10, KRIT1, TMBIM1, PRKRA, AURKAIP1, CSPP1, NUFIP2, ETFA, MARCKS, H1-2, DHFR, CEACAM1, PCBP1, SFPQ, NDFIP2, RPL19, CEP55, IFI16, ZNF638, HELLS, MRPS21, DGKA, SBSN, PTTG1, G6PD, TCEA1, EMP3, TRNP1, MUC1, PPFIA1, MT1G, CACYBP, ERP29, PFN1, PSMB5, MRPL16, TMEM258, HEBP2, SMCHD1, HMGN2, SPINT2, TFRC, SNRPB, PDHA1, PSMA7, LGALS1, SRSF10, CBX5, DDX10, CLIC3, YWHAZ, RNF11, DSG3, CIAO2A, RSL24D1, SPRR1B, GUK1, MRPL22, PPP1R3C, COXFA4L3, PSMD11, CLCA4, SERPINB1, SMC3, MCL1, TMEM45B, NRDE2, CAPG, MRPL23, TMEM106C, LYAR, HNRNPDL, KRTDAP, ZCRB1, ERRFI1, MPZL3, NDUFA6, SNX24, WDR1, DPM2, PAICS, HDLBP, FAU, KRT16, GJA1, PDLIM5, SPAG5, ZDHHC12, HMOX2, BUB1B, CHMP5, MZT2A, CENPH, METRNL, TMEM50A, MT-ND4, ECPAS, FDPS, PHLDA1, ANAPC13, TOM1, SMIM10L1, KMT2C, INHBA, GTF3A, NLN, NHP2, QSER1, SECISBP2, CYB5R1, SAPCD2, BHLHE40, TMPRSS11E, S100A12, FAM133B, HNRNPA1, PPP1R13L, KPNA1, KCNK6, TPD52L2, SMIM26, GSR, H2AC20, JUNB, S100A10, TSPAN6, GPR15LG, USP6NL, ANXA3, CDKN1A, TIMM9, ADH7, HPGD, NCAPG2, CLDN7, THBS1, MAGEA4, TXNL4A, DUSP5, CHD8, PLIN3, RBM25, PMEPA1, MAPKAP1, ESF1, KRT13, AURKB, EXPH5, FBXO21, PI3, CYSRT1, YBX1, DDX5, ARHGDIB, GPT2, TTC22, ATP5MC3, IFITM2, ARL6IP5, MKI67, LPP, RPL21, FTH1, CPEB4, CTNNA1, S100P, BRCA2, IGFL1, HSPB1, NDUFAB1, KRT19, DTYMK, TMEM97, UBE2C, TGIF1, DYNLT2B, DNPH1, EWSR1, LYPLA1, CRYAB, THOC1, TMEM59, HERC2, PLS3, CENPK, NCOR1, RPL38, CASP8AP2, CLIP4, PCNP, FAM25A, TAF7, SRRT, CASK, CHRAC1, DENR, NDUFB5, SERPINB13, NOP16, SECISBP2L, RBBP8, RBBP7, H2AC6, SEC11A, GAPDH, VIM, CAV1, BOLA3, HERC6, HIGD2A, LYPD2, SH3D19, KNOP1, MXD1, RHOA, TMPRSS11B, ADIRF, RPL30, PAK1, SURF2, DBNL, SLK, SERBP1, SPARCL1, C12orf57, EPS8, IGFBP6, CEACAM5, RAD23A, SBDS, JMJD1C, SRRM1, SLC6A15, CDA, ATP6V0E1, CCDC6, GNA15, SF3B1, TIMMDC1, AK2, CST6, METTL8, ADIPOR1, ESCO2, DUSP14, MT-ND6, ZNF426, RPS2, ATXN7L3B, FKBP3, SAMD12, NAA50, PRDX3, EBNA1BP2, MRPS14, ACIN1, RSL1D1, RFC2, PSMD14, HNRNPR, GOLIM4, RAP2B, PHF19, KIAA0586, NUP107, POLD2, NDUFAF2, TAF9, DPP7, ATP5F1D, POLR2E, CEP78, SPRR2D, MT-ND5, EPS8L1, TPM4, MYC, EIF2S1, PTK6, SOWAHC, RTN4, OLFM1, CCL3, PARP1, ITPA, SEC14L1, HNRNPU, SNU13, RBM47, MRPL52, BUD23, ANAPC11, HMGB3, ZBED11, MRPL9, BBX, FMO2, CTSS, POLR2J, RBM39, CENPW, ADGRF1, HNRNPA2B1, MCM4, UBAP2L, TOMM40, RPL14, AFDN, CDC5L, CCDC88A, SOD1, DHRS1, BMS1, HNRNPC, LAPTM4A, GPX3, UBA3, PUM3, CD9, CSTA, CCT4, YPEL3, NDUFV1, HLA-DRA, RAB5B, THUMPD3, TERF1, MCM2, PNO1, MRPS22, MAPK3, GTF3C5, SNRPF, MYH9, UMPS, MRPL19, LAMTOR4, MT-ATP6, CTTNBP2NL, KPNA2, NOLC1, HMGN1, LRPPRC, AKR1B1, IFNGR1, MRPL35, PRDX1, TRA2B, HILPDA, RPL26, C1QTNF12, HSP90B1, EIF1, CRYBG1, FXR1, NOL7, MT-CO2, PCM1, CNBP, NDUFA10, DDX39A, KRT8, SREK1, TGM1, RFC4, GPN3, EMP1, BDP1, MELK, SMC1A, GGH, THUMPD2, C8orf33, NECTIN4, PMS1, STAG1, PAPOLA, MRPS23, CMSS1, ZNF106, STIP1, RPS27, CDCA2, RPL7L1, C19orf33, SH3GL1, CDH1, MT-ATP8, CANX, PCCB, ILF2, SPRR2A, DSP, MT-CYB, FOXM1, SERTAD2, MAB21L4, DNMT1, CCND2, SEMA3C, ZNF326, ANKRD36, SH3PXD2A, EHF, LARS1, SPRR1A, ARHGAP11A, TNFRSF21, PNP, MAP1LC3A, IFT25, TXNIP, ERO1A, TP53AIP1, TOMM70, MRPS26, COX7B, CWF19L2, TMPRSS11A, SMC4, NOP58, MRPS18B, TIMM13, MT-CO3, RPS21, ABLIM3, NDUFA9, UQCRH, MLEC, CAST, FUBP1, HNRNPAB, RPL13, TUT4, RNASEH2B, KRT6B, SEC62, SBNO1, ECM1, ZC3H14, PBK, OSTF1, OSER1, GGCT, SCPEP1, AQP3, TFAM, SRSF5, KIZ, GJB2, DIS3, CEP290, PRPF4, COIL, SAE1, GTF3C3, THOC2, GMPS, NIFK, G3BP1, ZRANB2, TECR, NDUFAF4, BAZ1B, ENOSF1, TMPRSS2, ACAP2, PTPRZ1, CD59, CCNDBP1, ALDH3A2, PSMA4, SSBP1, HMGB1, TIPARP, RRM2, CKS2, MGP, ELF3, DIAPH2, DYNC2I2, PSMC5, ISG20, IFITM3, ABI2, TUBA4A, NIBAN2, WDHD1, CCNA2, CKAP2L, RAB25, BRI3, SERPINB2, RBIS, XRN2, APEX1, CMC2, MTHFD1, UBL3, SDC4, GCLM, NDUFA12, CDK5RAP2, MTHFD2, SUDS3, BUB1, ANP32B, PRPF40A, YOD1, SF3B2, RPS23, GNL2, MNAT1, TIMM8B, VEGFA, HES1, STMN1, DYNLL1, S100A7, TCEAL4, ASH1L, ADIPOR2, TP53BP1, DHX36, NUDT1, GTF2B, CITED2, ZNRF1, NDUFA5, FANCD2, MRPL37, SNX5, NDUFB4, TMA16, KNTC1, HDAC2, SENP6, NFIB, C1QBP, GNG12, NENF, LSM8, MCU, CYP4F3, TCP11L2, TWF1, FRMD4B, FLNB, UBL5, RIOK1, MRPL27, UBQLN1, PDCD6IP, DBI, POLR1D, ANKRD22, NUCKS1, TMPO, EPS8L2, PHACTR4, SDR16C5, NRBP1, SLC44A1, CAPN14, TUBB, AASDHPPT, ZFAND5, CDCA7, RRM1, ZNF148, TRUB2, POP5, MRPS31, KLK6, SMC5, NME1, BCLAF1, TYMP, TRPM7, HSPA1B, TMEM40, LNX1, LRRFIP1, AVPI1, CCDC82, AOPEP, UBE2R2, RAN, PDLIM1, PNPT1, TNS4, SLC2A1, YWHAE, ZFAND1, RAD21, KPNB1, MTIF2, ROMO1, ANKRD36C, SPINK7, TCOF1, ACYP1, PEBP1, ZNF431, LYRM2, RBM19, IL18, NUSAP1, U2SURP, UGCG, CD320, PEA15, ALDH1A1, KNL1, MEGF9, EIF4A2, VPS4B, EMG1, SNRPA1, ORMDL2, SIVA1, ANAPC5, RNF7, MZT2B, GLUL, TOP2A, ATOSA, ANP32E, GRHL1, COPS2, PLAUR, MPHOSPH9, YWHAQ, HSPH1, HAUS1, IL1A, SFXN1, NDFIP1, GLTP, NCBP2, MT-ND1, IGFBP7, IFI27L1, EIF3J, KRT6A, GSTO1, ANK3, HNRNPH1, TSEN15, EIF2A, BZW2, RPS18, F11R, KRT80, CENPN, DMKN, DNAJC10, PRSS8, PHLDA2, CAV2, RPS7, CRBN, EPHX1, TSPAN7, NDRG2, ETFB, IL13RA1, NDUFA1, EPCAM, NFE2L2, SNCG, RPS6, TIMM10, RAB5IF, KLF6, NAA15, TGS1, DYNLT1, COMMD2, ZFP36L2, UBC, DFFA, FUS, UPK3B, SPARC
Column: 13073_2024_1320_MOESM5_ESM.xlsx-state2_diffgenes-gene_id

Genes (1511): YTHDF2, NDUFA1, FBXO34, CHCHD3, OSMR, GPR15LG, ATP6V0B, SLURP1, GPR87, CYRIB, HEXB, CRTAP, PRDX2, SH3PXD2A, FHL2, TNS4, SDCBP, SDC1, ARPC1B, CENPE, GFUS, PKP3, CHD9, CENPW, LUZP1, LAMP3, PSMD8, CAVIN1, KNL1, ATP2A2, UBE2L6, ZFP36L2, MUC21, CSNK2B, MBNL2, CD46, TTC9, UFD1, DGKA, SGO2, CLSTN1, SOX15, HLA-A, TFRC, SPC25, RTF2, PRSS23, LGALS1, SCFD1, PTPRK, NUTF2, LAMP1, RIOK3, FBLIM1, NBL1, EFEMP1, OSBPL3, TSTD1, URI1, ATP2C1, NEFM, KCNK6, MET, CEBPB, MMP12, KRT14, STAG1, TPX2, SLC38A2, DYNLT1, ELMO3, FGFR3, FRYL, GM2A, PPDPF, NEFL, PARP9, PTBP3, CCT3, HSPA1B, SDHD, MYL12A, ACTN1, SERINC1, PHPT1, PHLDA1, ABLIM1, S100A9, NIBAN1, HSPA4, TUBA1C, UBLCP1, MT1G, LGALS7, H1-3, NDRG1, ARID4B, NCOA7, CSRP2, USP15, MX1, ABI1, IFI44, PLIN3, CEACAM5, EIF5B, CTNNA1, DSC2, DST, PDCD6IP, H1-5, CRNN, ACP5, LMNA, CD74, SUSD6, VAMP5, EXPH5, LAMC2, ALDH3A2, CRCT1, CLDN1, SERBP1, EIF2S1, MBNL1, ITGB4, C1QB, CDCP1, CLDN4, TMED2, AIM2, GBP6, RPL18A, KPNA3, LAMA5, CAB39, CTSC, LTAP1, TBCB, AGTRAP, GOLGA4, LAMP2, ACTN4, UBA6, MTDH, BMPR2, FTL, HPGD, MAST4, COL5A1, EPPK1, LGALS7B, RNF145, IFI27, HIF1A, SSR1, TENT5A, GSPT1, DDX60, COX6B1, NDFIP2, SEL1L, PTGFRN, ARK2N, EXOC3, SLK, OGA, EMP3, KARS1, APOL6, FANCI, CD24, PSIP1, DSG1, PDIA3, SCEL, P3H2, USP7, APP, IL1B, PLIN2, PAIP1, STAT6, NDFIP1, KRT6B, H1-4, DENND10, ETS2, CAPZB, SRD5A1, UBE2T, CWF19L2, KLK11, DSE, OST4, PDCD6, BCL11B, TM9SF3, COPA, GPI, TCP1, ARF3, PBK, TENM2, DSP, ATP6AP1, SMC4, MYLK, HCFC1R1, SON, LEPROT, EIF4A3, TMED4, TOP2A, BLVRB, KRT19, CD81, HLA-DRB1, STXBP3, HMGN2, WDR1, NDUFB11, MAP1B, KIAA0930, PTK2, CCDC34, KTN1, ATP1A1, TMSB10, EIF4G3, F3, TARS1, PAX9, RAB8A, TRIM22, ZYX, YWHAH, CCND1, OS9, PGD, SOD2, NIPBL, TGFBR2, TMED7, COL1A2, DDR1, SLC1A3, LAMTOR1, KRT4, COX8A, RABAC1, PPP4R1, GNPTAB, BIRC5, CLIC1, REEP3, BBLN, UBA52, CD59, RPS27L, POMP, NTRK2, CCL20, CCL5, STAT1, LIMA1, IGFBP6, PSEN1, HSPG2, AGR2, GOLT1B, KIF2C, SEC63, TMSB4X, KCNK1, CTHRC1, TMPRSS11E, ZFAND5, CRIM1, KRT6C, NCSTN, CDIPT, CLPTM1L, ZNHIT1, RAB6A, KDELR2, CRYAB, WDR36, MT-CO1, GBP1, UAP1, SERPINB3, THBD, EXT1, LDLR, AP2B1, S100A11, LAPTM5, ACKR3, DBF4, ERO1A, SNX3, RPLP1, KRT78, ACSL4, EPCAM, PFN1, HEPHL1, SSR4, SERPINE2, TUBB, PHF20L1, WARS1, CYP4F3, LPIN1, BUD31, AQP3, BOD1L1, S100A2, HLTF, MANF, PTPRZ1, RPL36AL, UTP11, STN1, COX7B, GLTP, CCNA2, CTSD, LRP1, AKR1C2, RPS15A, ICAM1, ZHX1, AP2M1, TSLIG1, AHSA1, JAG1, ATG12, TMEM43, UFM1, ITFG1, HTRA1, MAT2B, FLNB, LRIF1, ATP11B, RAB21, C6orf62, RAC1, SPRR2E, DMKN, MYO1E, ISG15, FXR1, PLAU, MSRB1, RPS12, ESCO2, GOLGB1, TOP2B, IL32, EEF1B2, GSR, SLC7A1, POLE3, YAP1, ANXA1, CNOT2, DIAPH2, ADAM10, SLC16A1, AKR1C1, CNFN, TRIM2, IRF6, FERMT1, WLS, OLFM1, RHCG, HACD2, SNX6, CNTRL, ITGA3, ANXA5, TGFBR1, SRP19, MIF, PSMD6, BTG1, DERL1, DUSP5, ARL1, REL, NDUFA13, SELENOP, ITGA6, HES1, DLGAP5, RAB31, CD63, TAP2, COXFA4, RPL7, CEACAM6, TINAGL1, CCT4, GJB2, CNIH4, FOSL2, TRA2B, NHSL3, BTG3, B3GNT5, TP63, NUF2, CA2, GPX2, HSP90AA1, RPL28, PLOD2, TMEM123, LAPTM4A, CEP55, PIBF1, SNAP23, MYL12B, MTSS1, FAT1, MT-ND5, EIF3M, MYOF, NEDD4, ARF1, MICALL1, PXN, NPC2, MZT2A, IRF2BP2, DDX21, FRMD4B, VAMP8, DNAJC15, EDEM1, IL1RAP, KRT1, SBDS, ANKH, SHISA5, S100A12, TMEM87B, AP1S1, RBFOX2, ZKSCAN1, SQOR, SLC25A3, MUC1, EIF4EBP1, GCHFR, IL1RN, HYCC1, C1S, ITGA2, NOP10, MZT1, ADIRF, HEBP2, LTN1, CNN2, PFDN5, CAV1, NFKB1, PTP4A2, DROSHA, ARL6IP5, LRP11, GSN, MVP, F11R, POP4, DNAJB2, SRSF5, RETSAT, CSDE1, LDHB, ERAP2, RPS3, TMEM40, CBR1, NAB1, FAT2, KHDRBS1, LAP3, FKBP9, MMP13, DDX60L, MAPK6, KRT15, SPRR1B, HOPX, RTN4, SRP9, STK17A, IFI16, CCT6A, TKT, TXNRD1, YWHAG, SASH1, EIF2AK2, FBXW2, CDC42, ITGB5, SUN1, MMP3, P4HA2, NAV1, IFITM3, BAG3, EPRS1, SLC2A1, KIF20B, CDH13, SPARC, SSBP1, CCT5, PTTG1, PRRC2C, EFHD2, CCNB1, ADGRG1, LTBP1, GJB6, SLC25A24, ZNF622, PTGR1, PTP4A1, SLFN5, ATP5ME, TPM3, CKS2, TTK, IFI44L, RECQL, KIF1B, CYB5R1, SYNCRIP, SCAF11, PDCD5, TNFRSF12A, SAR1A, DNASE2, NAMPT, PSMD7, CLDN7, TUBA1A, COPB1, UBE4B, STAT2, H2AC20, COX5A, BUB1, SNAI2, HSP90AB1, TWSG1, ERC1, GUK1, PUF60, BACH1, ELOB, CAPG, ARLN, HNRNPH1, NEK7, DHRS7, CCND2, DNM1L, USP6NL, ELF3, HNRNPF, TNFAIP3, PSMB8, SGK1, PRSS3, KLF13, H3-3B, RESF1, EGFR, SDC4, HELLS, MGME1, TMED9, IDS, YWHAB, COXFA4L3, GJA1, VIM, ATP6V1H, CD44, MAD2L1, PEBP1, GLUL, DCBLD2, DCUN1D1, FYTTD1, DDIT4, CFL1, TIMP3, EFNB1, RTCB, KIF23, SEMA3C, MT-ATP6, PPIC, RBX1, DDX3X, MED10, OAS1, ASCC3, IFNGR2, RHOB, SURF4, TMEM65, SPINT2, AMOTL1, TPST2, PITPNB, RPL38, ATP5MK, S100A8, VEGFC, EIF3A, PSMB2, NEDD8, GRN, PDLIM7, GLRX3, ANKRD37, LUM, COL4A2, RBMS1, RB1, KIF11, PSMB9, MT-ND1, CCL4L2, RPSA, PNRC1, BGN, TTC1, RIN2, SEPTIN7, ITGB6, SERPINH1, CIP2A, LNX1, LAMB3, PTPN12, ST13, SPAG9, SLPI, DAAM1, RYBP, SYNPO, ECM1, PPIA, PTMS, UBA1, TMEM165, IFI6, MAP7D1, TIMP1, SEM1, GLG1, ARL6IP6, NCAPG, FGFBP1, S100P, CLCA2, ANXA2, TMEM50A, EIF3K, CALR, HNRNPC, YWHAZ, NRBF2, GSTO1, TALDO1, NPTN, MAP4K4, KDM5A, DIAPH1, PLSCR1, PNN, NCAPG2, RPL12, HIGD1A, SLC20A1, ACTG1, ERP44, TMEM147, SP100, S100A7, FMNL2, JUNB, HSPA1A, TMEM167A, TMPRSS11A, SRPK2, ROCK2, RANBP1, HSPE1, COL12A1, SERINC2, SAP18, REEP5, OAS2, MINDY2, ASPM, MT-ND3, CWC15, TMA7, ALG13, PRNP, RRM2, CTNND1, AP3S1, EIF3B, PARK7, ICE1, STMN1, H2AJ, USP9X, MAOA, LYPD2, RAB1A, RANBP9, TNFSF10, TMOD3, RAD23A, RSU1, NDUFB9, H1-2, RBP1, CPAP, DYNC1I2, INHBA, A2ML1, QKI, CMIP, MT-CYB, HELZ2, CDK6, HMGA1, CRISP3, SLC7A11, LRRFIP1, YIF1A, DIP2B, HSPA4L, PDGFA, VCL, TXN, PFDN2, SFN, HSPH1, PJA2, SOWAHC, HLA-B, SRSF11, KLF5, FDFT1, OCIAD2, CEP152, CTSL, NRIP1, ANXA11, ACAT1, PLOD3, TAF13, UBL5, MYO10, SACK1D, GRPEL2, ACTR3, TBL1XR1, PSMB1, UBQLN2, ATP5F1E, NUCB2, CENPN, TMEM33, KIF5B, FNBP1L, ZC3HAV1, BHLHE40, TXNIP, KLF7, ANLN, RNF213, GNB1, SESN3, LTBP2, CDH1, IL6ST, TAOK3, FXYD3, PCCB, RGS1, PRDX5, UBE2C, CCL4, CAPZA1, PINK1, KDM5B, CENPX, SOS2, ANKRD36C, GPNMB, VAMP3, PITX1, LCN2, FOXP1, MARCKS, DCTN2, FGD6, CAND1, BRMS1, SELENOW, CSTA, PRSS27, EXOC1, PRPF40A, IFI35, RRAS, MPZL2, CHCHD10, APOL1, DSG2, HBA1, TNFRSF1A, ARL8B, GHITM, EIF3G, PTPN14, ZC3H7B, PKM, TTYH3, LY6E, TSPAN6, SSU72, PDIA6, SERPINB2, CCT2, HBA2, VRK1, PTN, PTPRE, RPL37, CANX, OSTM1, CD109, CTBP2, MBOAT7, MDK, TAPBP, C19orf33, OSBPL8, EEF1A1, RPL10A, SMIM30, MYDGF, BST2, MYO1C, TYMP, ELL2, NECTIN1, MAFB, PDP1, OAS3, G3BP1, NUPR1, KLK7, MIDEAS, SNRPD3, MIS18BP1, CAPRIN1, ABHD2, EHD2, CTSZ, MACF1, IRF1, HLA-C, EEA1, CCL3, RPL10, FST, SLC38A1, SUB1, PAK2, DUSP7, GLIPR1, BCAP31, DYNC2I2, COTL1, MORC3, PALLD, TGIF1, RAI14, SIVA1, GSDMC, CLEC2B, COL4A1, EIF1AX, ITGAV, NRP1, OSER1, GPT2, MMP14, CCL2, SEC13, GNAI1, RICTOR, TRIM16, IL4R, LSR, ALDH3A1, INPP1, NIBAN2, GNPNAT1, SACK1H, WASHC4, MORF4L1, TMTC3, ASAH1, PTTG1IP, GDI1, SERPINB5, CENPU, PSMC2, BAZ1A, LGMN, CNOT12, CUL5, SPTBN1, ETFB, TGFBI, CHD4, NQO1, TMED10, VCP, MYL6, ATP5MC1, RPL32, ACOT9, PUM1, TAX1BP3, ME1, SERPINE1, MICOS10, FLNA, MT2A, SPINK7, TRIP10, THBS1, C19orf53, SP110, PIR, ANO6, VKORC1, SPEN, UHMK1, CTSB, SLC39A1, SOX4, SACK1A, IFITM2, PRXL2A, ARPC4, SMG1, MYH9, CD151, PCM1, PPFIBP1, SYPL1, ATP6AP2, SELENOF, YARS1, IGSF3, ZNF117, CAMSAP2, UCHL1, FAM177A1, CD47, RBIS, BLCAP, MX2, SLC7A5, IL36A, KPNA2, FN1, NCAPD2, B4GALT1, LZIC, TM9SF2, STK3, LAMA3, HERC6, ZMYND8, NDC80, LAMC1, TSPAN7, CLCA4, NRG1, BPNT2, DYNLRB1, ITM2B, XRN1, SEMA4B, PEX13, CCL3L1, SAT1, LDHA, LARP4, TNFAIP8, MYADM, NFE2L1, CSTB, CDKN1A, NOTCH3, UBA3, XAF1, EIF2S3, PNP, CALD1, ENDOD1, ANKRD12, PYGL, BTF3L4, DNAJC21, MORF4L2, PDGFC, TUBA4A, FLII, THBS2, HMMR, COL17A1, DIS3, PON2, NFE2L2, ZNFX1, CMSS1, CD164, SHC1, MPZL1, ASPH, ECT2, STRBP, SPCS3, ANO1, FABP5, PTPRF, TPM4, NEMF, ANXA7, CIB1, KLK5, ATP13A3, ARPC2, CDCA8, PLEK2, PLAC8, CYSRT1, RPS20, IGF2R, PCBP2, SCRN1, EXT2, RSAD2, CLIC3, ARHGAP21, EPHX1, SPINK5, TMPRSS11D, SFPQ, TUBB2A, C1orf21, OASL, RHOA, MT-ND4, CLTC, ARPC5, BMAL2, RPL30, FADS2, CDC37, YIPF5, SLMAP, ARL6IP1, MKI67, TLN1, EPS8, CKAP4, LAMTOR5, RPS10, ADAR, RPS4Y1, TAGLN2, NOMO1, API5, GJB3, KLHL24, SAMHD1, SMC2, P4HA1, JAK1, FSTL1, SPRR3, SACK1B, PLS3, PERP, TMBIM6, TCEAL9, CXCL8, C6orf132, CCNG2, CDH3, TRIP6, ATAD5, PFN2, ADH7, CALU, NCF2, PTBP1, AKAP9, POLR2K, LPAR6, PSMD2, COL1A1, TPM2, RAP1B, VPS41, PSMA2, PKP1, DUSP6, DAD1, MYO1B, DAZAP2, EFNA1, LGALS3BP, CENPF, RBM19, MMP10, CKAP2L, NCCRP1, MXRA5, ZFP36L1, PI3, HAS3, TOMM20, PML, PLAUR, SEC61G, LCP1, IFIT3, GNAS, STX4, DYNC1LI2, FTH1, S100A10, GNB4, FZD6, PDCL3, PCLAF, GALNT6, PPL, RPL11, BIRC2, IFNGR1, VAV3, HSPA5, RAD51AP1, H4C3, COPZ1, PHF14, FRMD6, AIF1L, PCDH7, COL3A1, BUB1B, TMPO, BASP1, PTPN13, GSTM3, TOMM7, SPP1, HSPA8, SEC31A, TM4SF1, WRNIP1, LPCAT1, NACA, SEC61A1, MCL1, SELENOM, AURKA, HILPDA, MIDN, CCT8, ADH5, MAL, RNF11, COL5A2, HLA-F, AKR1B10, RAB22A, RHOC, NFIB, TMPRSS11B, NMI, HNRNPM, SLC39A6, S100A6, SOX2, PGK1, RIPK2, STOM, GOLPH3, GPX3, SLC35E1, ZFR, TNC, CXCL1, DR1, CAV2, CSNK1A1, IFIH1, CXCL14, ATP5PF, MAN2A1, VSNL1, DSC3, FLRT2, H2AZ1, SERF2, RARS1, SQSTM1, NTS, ERRFI1, CBX3, H1-0, IGFBP7, STON2, EEF2, RCC2, CELSR1, STT3B, RPL41, TRMT112, ADAM9, SDCBP2, TFAP2A, FLRT3, LYZ, EP300, LBH, AHNAK, MAGEA4, FAM91A1, PRP4K, TNFRSF21, EIF1B, CXCL2, CAP1, KRT17, RAB11FIP1, WSB1, KMT2E, JARID2, DSG3, HSP90B1, BNC1, PSAP, FAABTP, SLC1A4, SH3BGRL2, ATP5MF, OSTC, ATP1B3, ENAH, EHF, ARFGAP3, PDLIM1, TRIO, FADS1, VPS4B, AKR1B1, TAP1, DTYMK, COL7A1, FNDC3B, CDK1, TRIM29, IGFBP3, PPIB, MT-CO3, DTX3L, RBM42, SEC23A, PRRC1, CYC1, PEDS1, BRIX1, CA12, NSUN2, GCLM, KRT7, LMO7, ABCC5, LIMS1, N4BP1, GRINA, TES, IFFO2, ATAD2, JUP, IFIT2, ZNF146, PTHLH, LARP1, TGM3, PSMA5, PIP4K2C, HMGB2, HSPB8, IL13RA1, GNG12, CMTM3, TRAM1, VDAC1, PSME1, RAB38, PPCS, GPX1, ACADM, CKAP2, TMEM179B, PABPC1, PTGES3, CKS1B, MGST1, CXCL17, FKBP4, LIPA, PHLDB2, MFN2, AFF4, NCOA3, EIF6, ARPC1A, LITAF, WDR70, TPBG, FSCN1, SBSN, MAP3K20, PRR11, ATP5F1A, SH3BGRL3, ANXA4, ATP5F1B, KIF4A, TMF1, TPRG1, HLA-DRA, EPAS1, DCUN1D5, ITGB1, KLK10, JMJD1C, CAPN2, BRD4, ITGA5, RPN1, IL18, MRPL14, EIF4G2, RPS5, TSC22D1, MT1E, MGST3, MSN, PTK7, APEH, MAF, RREB1, HSPB1, EFR3A, ACTL6A, LY6D, SKIL, BICD2, PARP4, KLF6, SPRR2A, TYROBP, IL7R, VEGFA, CTNNB1, RPL39, LAPTM4B, BSG, SYNGR2, KRT5, FYB1, TUBB4B, IFIT1, ITPR3, AKR1C3, MAL2, PARP14, KRT13, EIF1AY, EZR, IVNS1ABP, UBE2Q2, MMADHC, CCNB2, TPP1, NCKAP1, SPATS2L, MYO5A, PSCA, MRPS21, RPL7A, EMP1, CES1, PLEC, SPRR2D, AHNAK2, B2M, RANBP2, HMGB1, WDR83OS, RAB32, PLTP, WASHC5, RAB2A, SCP2, MT-ND2, FXYD5, KRT6A, ANKIB1, SUCLG1, KRT16, RIGI, CAPNS1, CELSR2, BCAP29, MARCHF6, PLP2, PURB, MAP4, CDC20, MT-CO2, MXD1, CUX1, SHOC2, PLAT, KLF10, PDPN, ACTR10, SLC6A8, HLA-E, ATP2B4, GLS, STAG2, ANXA3, NUSAP1, ACTR2, PMEPA1, SAMD9, PPP1R13L, KLK13, IQGAP1, CCL18, RNF149, ENO1, FCER1G, MMP1, VAPB, MARK3, TNNT1, PPIE, ACTB, PSME2, UBR2, SPRR1A, CLTB, TMEM208, FMO2, JKAMP, RCOR1, CDK5RAP2, SELENOK, CDKN3, XIAP, FER, CLIC4, EFNB2, ATL3
Column: 13073_2024_1320_MOESM5_ESM.xlsx-state3_diffgenes-gene_id

Paper: PMC10985969 (part 1 of 12)
